Paper: PMC3171215
Source: Rummagene, which extracts columns of genes from supplementary tables. Genes are given as human symbols even where the study used another organism, and not in the table's order.

Column: nihms314061.nxml--Gene
Caption: 19 were selected for follow-up and organized into two subjectively defined tiers of quality (**Table 3**)  Validation of smaller deletionsTBX5BMP8LYSTDDX47HSD17B12EAB1FGF9PARK2NTRKR2TBX19USP14TTC21BAPBB1IPCOL25A1SCARB2DMRT1H3F3CMST3NTRK2
Genes (19): APBB1IP BMP8B COL25A1 DDX47 DMRT1 EYA2 FGF9 H3-5 HSD17B12 LYST NTRK2 PRKN ROR2 SCARB2 STK24 TBX19 TBX5 TTC21B USP14
